Paper: PMC4744791
Gene lists read by software from the paper's tables and supplementary files (Rummagene). Names were converted to human gene symbols, whatever the organism studied; row order is not kept.

Column: v1.xml-Table_1-Name_of_Cell_Line
Genes (9): ALDH1A1, BMI1, COL1A2, FBN1, NANOG, NOTCH1, PROM1, SNAI1, SOX1
